Paper: PMC8832809
Source: Rummagene, which extracts columns of genes from supplementary tables. Genes are given as human symbols even where the study used another organism, and not in the table's order.

Column: 13000_2022_1204_MOESM2_ESM.docx-3-Supplementary_Table_4_Detail_mutation_patterns_of_11_LCNEC-nulls_1
Caption: autostainer. Related antibodies, together with their clone, dilutions and machine platform was listed on **supplementary Table 1**  Additional file 2
Genes (63): LRP1B, KMT2B, ZNF217, LHCGR, PIK3CA, PALLD, DAXX, MLH3, GATA3, PKHD1, KIT, TP53, DPYD, TERT, PREX2, MCL1, MYC, GNAS, NTRK1, PMS1, ROS1, FGFR4, PHOX2B, NFE2L2, YAP1, CDH1, FAT1, APC, SOX2, POT1, ABCB1, PTPN13, PPARD, GRM8, PDGFRA, SRC, RET, PIK3C3, CREBBP, DDR2, BCL2, BRIP1, NSD1, RICTOR, ARID2, NOTCH1, POLE, TOP2A, PTCH1, PALB2, CRKL, NTRK3, PRKCI, CYP2A13, RB1, VEGFA, FOXA1, CDKN2A, PTEN, CSF1R, PDE11A, IL7R, CTCF
